Paper: PMC6900807
Source: Rummagene, which extracts columns of genes from supplementary tables. Genes are given as human symbols even where the study used another organism, and not in the table's order.

Column: f1000research-8-22891.nxml--Toothpaste
Genes (34): C12orf57, CD80, TWF1, C5, ATP5PF, SEMA4D, C6, DIO3, F8, C3, F2, MSH5, F7, F3, CLIC1, UBA7, ARHGEF15, C4A, MAB21L3, DIO2, C9, C6orf47, PLEKHM1, ACKR2, C7, ENPP3, NDUFA2, F5, CENPX, C2, F9, F10, GPANK1, BAG6
